Gene lists read by software from the paper's tables and supplementary files (Rummagene). Names were converted to human gene symbols, whatever the organism studied; row order is not kept.

Genes (18): CARD11, KIT, SETBP1, CEBPA, FOXL2, H3-3B, MED12, SRSF2, CTNNB1, CCND3, H3-3A, CD79B, MYOD1, EPAS1, NFE2L2, CSF1R, USP8, PAX5
Column: biomolecules-11-00381.nxml--Implicated_Gene_Product
Caption: a specific disordered driver are the main, or one of the main, driver events (**Table 1**)  Cancer types with mutation incidence rates around or above 10% in the disordered driver gene of interest per total patients studiedCARD11CCND3CD79BCEBPACSF1RCTNNB1EPAS1FOXL2H3F3AH3F3BKITMED12MYOD1NFE2L2PAX5SETBP1SRSF2USP8

Paper: PMC8000335
